Gene lists read by software from the paper's tables and supplementary files (Rummagene). Names were converted to human gene symbols, whatever the organism studied; row order is not kept.

Genes (6): BAK1, BAX, BBC3, BCL2L11, GAPDH, PMAIP1
Column: 41420_2020_348_MOESM2_ESM.docx-1-Antigen
Caption: described previously25. Immunohistochemical analyses were performed as described previously34 using antibodies listed in Table S**1A**  Supplementary Table 1

Paper: PMC7603509
